Source: Rummagene, which extracts columns of genes from supplementary tables. Genes are given as human symbols even where the study used another organism, and not in the table's order.

Genes (777): ABCC5 ABCC9 ABCF3 ABI2 ABL2 ACBD6 ACKR1 ACTRT3 ADAM15 ADAM18 ADAM32 ADAM9 ADAMTS4 ADAR ADCY10 ADGRA2 ADGRF1 ADGRF5 ADRB3 AEBP2 AIM2 AKT2 ALDH3B1 ALDH9A1 ALG3 ALS2 ANGPT4 ANGPTL1 ANK2 ANKRD23 ANKRD39 ANKRD44 ANKRD45 AOX1 AP2M1 APCS APOA2 AQP10 ARHGAP30 ARHGEF11 ARHGEF2 ARID5A ARL13B ASH1L ASH2L ASTN1 ASZ1 ATF6 ATP11B ATP13A4 ATP1A2 ATP1A4 ATP1B1 ATP8B2 AXDND1 B3GNT2 B3GNT5 B4GALNT3 B4GALT3 BAG4 BCAN BCAT1 BCL11A BDH1 BGLAP BHLHE41 BLZF1 BMPR2 BOLL BRCA1 BRF2 BRINP2 BRMS1L BZW1 C19orf47 C1orf105 C1orf226 C20orf202 C20orf96 C2CD5 C2orf66 C2orf69 C3orf70 CACNA1E CACYBP CADM3 CAMK2N2 CAPZA2 CARF CASP10 CASP8 CASP9 CASQ1 CATSPERT CAV1 CAV2 CCDC150 CCDC181 CCDC190 CCDC77 CCNP CCT3 CCT4 CD1A CD1B CD1C CD1D CD1E CD244 CD247 CD28 CD2AP CD48 CD5L CD84 CDK15 CENPL CEP350 CFAP126 CFAP141 CFAP45 CFHR1 CFLAR CFTR CHKA CHRD CHRNB2 CHTOP CKS1B CLC CLCN2 CLDN11 CLK1 CLK2 CMAS CNNM3 CNNM4 COL6A5 COMMD1 COP1 COPA COQ10B CRABP2 CREB3L4 CREG1 CRP CRTC2 CSNK2A1 CTTNBP2 CYP20A1 CYP2D6 CYP2D7 CYP39A1 DAP3 DARS2 DCAF6 DCAF8 DCST1 DCST2 DCUN1D1 DDHD2 DDR2 DEDD DEFB103A DEFB103B DEFB104A DEFB104B DEFB105A DEFB105B DEFB106A DEFB106B DEFB107A DEFB107B DEFB125 DEFB126 DEFB127 DEFB128 DEFB129 DEFB132 DEFB4A DEMA1 DENND4B DGCR6 DGKG DHFR2 DLG1 DNAH7 DNAI7 DNM3 DOCK5 DPM3 DPT DUSP12 DUSP22 DUSP23 DVL3 DYRK1B ECE2 ECT2 EFNA1 EFNA3 EFNA4 EGFR EHBP1 EHHADH EID2 EIF2B5 EIF4EBP1 EIF4G1 EIF5A2 ELAPOR1 ENPP4 ENPP5 ENTREP3 EPHB3 ERICH1 ERLIN2 ETFA ETFRF1 ETNK1 ETV3 ETV3L ETV5 F11R F5 FAM110A FAM117B FAM131A FAM161A FAM163A FAM178B FAM20B FAM78B FAM90A10 FAM90A14 FAM90A18 FAM90A19 FAM90A8 FAM90A9 FASLG FBL FCER1A FCER1G FCGBP FCGR2A FCGR2B FCGR2C FCGR3A FCGR3B FCRL1 FCRL2 FCRL3 FCRL4 FCRL5 FCRL6 FCRLA FCRLB FDPS FER1L5 FGFR1 FIRRM FKBP1A FLACC1 FLAD1 FMO1 FMO2 FMO3 FMO4 FNDC3B FOXD4L4 FTCDNL1 FZD7 GATAD2B GBA1 GHSR GLMP GNRHR GOLIM4 GOLT1B GON4L GORAB GOT1L1 GPA33 GPATCH4 GPR160 GPR161 GPR52 GRM8 GTF3C3 GYS2 HAPLN2 HAX1 HCN3 HDGF HECW2 HEY1 HIPK4 HLA-B HLA-DRB1 HSD17B7 HSPA6 HSPD1 HSPE1 HSPE1-MOB4 HTR3C HTR3D HTR3E HTRA4 HYCC2 IAPP ICA1L IER5 IFI16 IGF2BP2 IGSF8 IGSF9 IL6R IL7 ILDR2 ILF2 IMPG1 INSM2 INSRR INTS3 IQGAP3 IQSEC3 IRAG2 ISG20L2 ITLN1 ITLN2 ITPR2 IVL JTB KANSL3 KCNJ10 KCNJ8 KCNJ9 KCNK9 KCNN3 KCNQ5 KCTD18 KDM5A KDR KHDC4 KIAA0040 KIAA1217 KIAA1614 KIAA1671 KIFAP3 KIRREL1 KIT KLHDC9 KLHL20 KLHL24 KLHL6 KMT5B KRAS KRTCAP2 LAMP3 LAMTOR2 LCE1A LCE3A LCE3B LCE6A LDHB LELP1 LENEP LETM2 LEUTX LGALS13 LGALS14 LGALS16 LHFPL7 LHX4 LIPH LMAN2L LMNA LMNTD1 LMTK2 LMX1A LRRC31 LRRC34 LRRC52 LRRC71 LRRIQ4 LSM1 LTAP1 LY9 MAEL MAGEF1 MAP3K10 MAP3K13 MAP6D1 MARS2 MCCC1 MCF2L2 MECOM MEF2D MELTF MEP1A MET METTL13 METTL18 METTL25B MEX3A MGST3 MLIP MNDA MOB4 MPC2 MPP4 MPZ MPZL1 MR1 MROH9 MRPL24 MRPS14 MRPS28 MSTO1 MTX1 MUC1 MYNN MYOC NAXE NBEAL1 NCEH1 NCSTN NDUFB3 NDUFS2 NDUFS8 NECAP2 NECTIN4 NEGR1 NES NFKBIA NHLH1 NIF3L1 NINJ2 NIT1 NKAIN2 NME7 NOP58 NOS1AP NPHS2 NPR1 NR1I3 NRSN2 NSD3 NSFL1C NSUN3 NTMT2 NTRK1 NUF2 NUP210L OLFML2B OR10G2 OR10J1 OR10J5 OR10K1 OR10K2 OR10R2 OR10T2 OR10X1 OR10Z1 OR4E2 OR4F15 OR4F5 OR4F6 OR52N4 OR6K2 OR6K3 OR6K6 OR6N1 OR6N2 OR6P1 OR6Y1 ORC2 PAG1 PAPOLG PAPPA2 PAQR6 PARL PBX1 PBXIP1 PCP4L1 PCSK6 PDCD10 PDE3A PEA15 PEAR1 PEX13 PEX19 PEX26 PFDN2 PGAP1 PGLYRP3 PGLYRP4 PHC3 PIGC PIGM PIGZ PKIA PKLR PLA2G7 PLCL1 PLD1 PLD3 PLEKHA2 PLEKHA5 PLPBP PLPP5 PMF1 PMF1-BGLAP PMVK POGK POLR2H POTEA POU2F1 POU5F1B PPIL3 PPOX PRCC PRDX6 PRH2 PRKCI PRODH PROS1 PRR9 PRRC2C PRRX1 PRX PSMA6 PSMC4 PSMD2 PSMF1 PTPN20 PUS10 PYGO2 PYHIN1 PYROXD1 QSOX1 RAB11FIP1 RAB13 RAB25 RAB3C RABGAP1L RAD21L1 RALGAPA1 RALGPS2 RAPH1 RASAL2 RASSF8 RBCK1 RBM25 RC3H1 RCAN2 RCSD1 RECQL REL RFTN2 RGS4 RGS5 RHBG RIT1 RPL22L1 RPS27 RSPO4 RUNX3 RUSC1 RXFP4 RXRG S100A1 S100A12 S100A13 S100A14 S100A16 S100A2 S100A3 S100A4 S100A5 S100A6 S100A7 S100A7A S100A8 S100A9 SAMD7 SANBR SATB2 SCAMP3 SCRT2 SCYL3 SDCBP2 SDHC SEC16B SEC61G SEC62 SELE SELL SELP SEMA4A SEMA4C SENP2 SERPINC1 SERPINI1 SERTAD1 SF3B1 SFT2D2 SGO2 SGSM1 SH2D1B SH2D2A SHC1 SHE SIRPB1 SKAP1 SKIL SLAMF1 SLAMF6 SLAMF7 SLAMF8 SLAMF9 SLC19A2 SLC25A27 SLC25A44 SLC27A3 SLC2A2 SLC39A1 SLC39A10 SLC50A1 SLC52A3 SLC6A12 SLC6A13 SLC7A14 SLC9C2 SLCO1A2 SLCO1B1 SLCO1B3 SLCO1C1 SMCP SMG5 SMN1 SNAPIN SNPH SNX11 SOAT1 SOX12 SOX2 SOX5 SPAG11A SPAG11B SPATA16 SPATA21 SPATA31A1 SPATA46 SPATS2L SPRR1A SPRR1B SPRR2A SPRR2B SPRR2D SPRR2E SPRR2F SPRR2G SPRR3 SPRR4 SPTA1 SPX SRXN1 SSPN SSR2 ST7 ST8SIA1 STAR STK17B STMN2 STRADB STX19 STX6 SUCO SUMO1 SYT11 SZRD1 TACC1 TADA1 TAGLN2 TARS3 TAS2R14 TBC1D20 TBX19 TCF15 TCIRG1 TDRD10 TDRD5 TDRD6 TES TEX35 TFEC THBS3 THPO TIPRL TM2D2 TM2D3 TMCO1 TMEM17 TMEM212 TMEM237 TMEM41A TMEM74B TMEM79 TNFRSF21 TNFSF10 TNFSF18 TNFSF4 TNIK TNN TNR TOMM40L TOR1AIP1 TOR1AIP2 TOR3A TPD52 TPK1 TPM3 TRA2B TRAK2 TRAPPC9 TRIB3 TRIM46 TRIM51 TSACC TSPAN11 TSTD1 TTC24 TTC9B TUBA8 TYW5 UAP1 UBA6 UBAP2L UBE2Q1 UBQLN4 UCK2 UFC1 UHMK1 UNC93B1 USF1 USP18 USP21 USP34 VAMP4 VANGL2 VHLL VPS8 VSIG8 VSTM2A VWA5B2 WDR12 WNK1 WNT2 WWOX XCL1 XCL2 XPO1 XPR1 YEATS2 YY1AP1 ZBTB10 ZBTB37 ZBTB7B ZC2HC1A ZCCHC3 ZNF546 ZNF648 ZNF703 ZNF704 ZNF780A ZNF780B
Column: 12920_2022_1184_MOESM3_ESM.xlsx-Table_S18-Unnamed_1
Caption: CIBERSORT algorithm. Feature engineering was conducted to filter OS-unrelated and cluster2-irrelevant variables (Additional file **3**)  Additional file 3. Supplementary Tables (S7-21)

Genes (234): AANAT ABCC5 ABCF3 ABI3BP ACO1 ACOX1 ADAM18 ALG3 ANK2 ANKRD18B ANO1 AP2M1 APTX AQP3 AQP7 ARHGEF39 ARL13B ARVCF ATP11B ATP13A4 ATR B3GNT5 B4GALT1 BAG1 BMP8A BRCA1 BRMS1L CA9 CAMK2N2 CBX1 CCDC107 CCIN CCND1 CD72 CDK3 CFHR1 CHMP5 CHRD CIMIP2B CLCN2 CLEC4C CLTA COL6A5 COMT CREB3 CTTN CYGB CYRIA DCUN1D1 DDX1 DDX11 DGCR6L DGCR8 DHFR2 DNAJA1 DOCK5 DUSP22 DVL3 ECE2 EIF2B5 EIF4G1 ELAPOR1 ERICH1 ETFA EVPL EXOC7 FADD FAM131A FAM177A1 FAM178B FAM221B FBF1 FGF19 FGF3 FGF4 FOXJ1 GALR2 GBA2 GGN GLIPR2 GNB1L GNE GNRHR GOLPH3 GP1BB GRM8 HINT2 HLA-B HRCT1 HTR3C HTR3D HTR3E IMPG1 INSM2 KLHL22 KLHL24 KLHL6 LAMP3 LCE3A LCE3B LRATD1 LRATD2 LTO1 MACF1 MAP6D1 MBIP MCCC1 MCF2L2 MED15 MELK MLIP MRPL38 MSMP MXRA7 MYC MYCN NANOGNB NBAS NDUFB6 NEGR1 NFE2L1 NFKBIA NFX1 NKX2-1 NKX2-8 NOL6 NPR2 NSMCE2 NSUN3 OR13J1 OR2S2 OR2T1 OR2T4 OR2T6 OR4F21 OR4F5 OR4M2 OR4N4 OR52N4 PARL PAX5 PAX9 PDZD2 POLR2H POTEB POU5F1B PPFIA1 PPP2R3C PRCD PRH2 PRORP PROS1 PRPSAP1 PRSS3 PSMA6 PSMD2 PSMD8 PTPN20 QRICH2 RAB3C RALGAPA1 RANBP1 RASGRP4 RECK RGP1 RHBDF2 RIGI RIMBP3 RIT2 RNF157 RNF38 RTL10 RTN4R RUNX3 RUSC2 RYR1 SCARF2 SEMA4C SHANK2 SIRPB1 SIT1 SKAP1 SLC25A21 SMU1 SNX11 SOS2 SPAG8 SPATA31A1 SPHK1 SPINK2 SPINK4 SPRED3 SRP54 SRP68 ST6GALNAC1 ST6GALNAC2 STX19 TAF1L TANGO2 TAS2R14 TBX1 TEN1 TESK1 THPO TLN1 TMEM191B TMEM215 TMEM8B TOPORS TPK1 TPM2 TRIB1 TRIM47 TRIM65 TRMT2A TSLIG3C TSPAN11 TXNRD2 UBA6 UBALD2 UBE2O UNC13D UNK VCPKMT VWA5B2 WASHC5 WBP2 WWOX XRN1 YEATS2 ZACN ZDHHC8 ZNF596 ZNF74
Column: 12920_2022_1184_MOESM3_ESM.xlsx-Table_S18-Unnamed_6
Caption: CIBERSORT algorithm. Feature engineering was conducted to filter OS-unrelated and cluster2-irrelevant variables (Additional file **3**)  Additional file 3. Supplementary Tables (S7-21)

Genes (837): AANAT ABCA10 ABCA5 ABCA6 ABCA8 ABCA9 ABHD13 ABHD2 ACAN ACKR1 ACO1 ACOX1 ACTG1 ACTRT3 ADAM18 ADAMTS17 ADAMTS4 ADCK5 ADCY10 ADGRB1 ADPRHL1 AEN AFMID AGBL1 AIM2 ALDH1A3 ALDH9A1 ALYREF AMZ2 ANAPC11 ANK1 ANK2 ANKRD10 ANKRD18B ANO1 ANPEP ANTXRL AP3M2 AP3S2 APCS APOA2 APTX AQP3 AQP7 ARC ARGLU1 ARHGAP30 ARHGAP33 ARHGAP39 ARHGDIA ARHGEF39 ARHGEF7 ARID3C ARL16 ARMC7 ARPIN-AP3S2 ARRDC4 ARSG ASB7 ASPSCR1 ATF6 ATOSB ATP11A ATP11B ATP13A4 ATP1A2 ATP1A4 ATP1B1 ATP4B ATP5PD B3GNT5 B4GALT1 B4GALT3 BAG1 BAHCC1 BAIAP2 BDH1 BIRC5 BLM BLZF1 BOP1 BPTF BRCA1 BRMS1L BTBD17 C17orf58 C1QTNF1 C1orf226 C8orf33 C8orf82 C9 C9orf72 CA9 CAAP1 CACNG1 CACNG4 CACNG5 CADM3 CANT1 CAPSL CARD14 CARS2 CASKIN2 CASQ1 CATSPERQ CBX1 CBX2 CBX4 CBX8 CCDC107 CCDC137 CCDC166 CCDC181 CCDC190 CCDC40 CCDC57 CCIN CCL19 CCL21 CCL27 CD244 CD247 CD300A CD300C CD300E CD300LB CD300LD CD300LF CD48 CD7 CD72 CD84 CDC16 CDC42EP4 CDK3 CDR2L CEP19 CERS3 CFAP126 CFAP45 CFHR1 CHAMP1 CHD2 CHMP5 CHMP6 CHRNA6 CHRNB3 CHSY1 CIB1 CIMIP2B CLC CLDN11 CLTA CNTFR COG1 COL4A1 COL4A2 COL6A5 COMMD5 COPA CPLANE1 CPSF1 CPSF4L CREB3 CREG1 CRP CRTC3 CSNK1D CTTN CUL4A CYBC1 CYC1 CYGB CYP11B1 CYP11B2 CYTH1 DAB2 DAOA DCAF12 DCAF6 DCAF8 DCTN3 DCUN1D1 DCUN1D2 DCXR DDR2 DDX11 DEDD DET1 DGAT1 DKK4 DLG1 DNAH17 DNAI1 DNAI2 DNAJA1 DNAJB5 DOCK5 DPT DRC9 DUS1L DUSP12 DUSP23 DYNLT2B DYRK1B ECT2 EEF1D EFNB2 EGFLAM EGFR EIF4A3 EIF5A2 ELAPOR1 ENDOV ENGASE ENHO ENPP7 EPPK1 EQTN ERLN ETFA EVPL EXOC7 EXOSC4 EYS F10 F11R F5 F7 FAAP100 FADD FADS6 FAM174B FAM20A FAM219A FAM221B FAM78B FANCG FANCI FASN FBF1 FBL FBXL6 FBXO45 FCER1A FCER1G FCGBP FCGR2A FCGR2B FCGR2C FCGR3A FCGR3B FCRL6 FCRLA FCRLB FDXR FES FGFR1 FIRRM FN3K FN3KRP FNDC3B FNTA FOXA1 FOXH1 FOXJ1 FOXK2 FSCN2 FURIN FYB1 FYTTD1 GAA GALK1 GALR2 GALT GAS6 GBA2 GCGR GDNF GDPGP1 GFUS GGA3 GHSR GINS4 GJA8 GLI4 GLIPR2 GML GNE GNRHR GOLGA6L6 GOLGA7 GORAB GPA33 GPAA1 GPAT4 GPHRB GPIHBP1 GPR142 GPR160 GPR161 GPRC5C GPS1 GPT GRB2 GRIN2C GRINA GRK1 GRM8 GRTP1 GSDMD H3-3B HAPLN3 HDDC3 HELZ HEXD HGH1 HGS HGSNAT HID1 HINT2 HLA-B HLA-DRB5 HOOK3 HRCT1 HSD17B7 HSF1 HSPA6 HSPB6 IDH2 IFNK IFT74 IGF1R IGFLR1 IGSF8 IGSF9 IKBKB IL11RA IL40 IL7R ILDR2 IMPG1 ING1 INSM2 IQGAP1 IRS2 ISG20 ITGB4 ITLN1 ITLN2 JMJD6 JPT1 JRK KAT6A KCNJ10 KCNJ16 KCNJ2 KCNJ9 KCTD2 KIAA1217 KIF19 KIF24 KIF7 KIFAP3 KIFC2 KLHDC9 KLHL24 KLHL6 KPNA2 LAMP1 LAMP3 LANCL2 LCE3A LEUTX LGALS14 LGALS3BP LIFR LIG4 LIN37 LINGO2 LINS1 LLGL2 LMBRD2 LMLN LMTK1 LMX1A LRATD2 LRCH3 LRRC14 LRRC19 LRRC24 LRRC28 LRRC31 LRRC34 LRRC45 LRRC52 LRRIQ4 LRRK1 LY6D LY6E LY6H LY6K LY9 LYNX1 LYPD2 LYSMD4 MAEL MAF1 MAFA MAFG MAN2A2 MAP2K6 MAPK15 MBIP MCCC1 MCF2L MCF2L2 MCRIP1 MCTP2 MECOM MEF2A MELK MELTF MESP1 MESP2 METRNL METTL18 METTL23 MFGE8 MFSD11 MGAT5B MGST3 MIF4GD MIPOL1 MOB3B MPC2 MPZ MPZL1 MROH1 MROH6 MROH9 MRPL12 MRPL38 MRPL46 MRPL58 MRPS11 MRPS7 MSMP MTNAP1 MXRA7 MYADML2 MYNN MYO15B MYO16 MYO18A MYORG NADK2 NALF1 NAPRT NARF NAT9 NAXD NBPF11 NBPF14 NCBP2 NCEH1 NCSTN NDUFAF8 NDUFB6 NDUFS2 NECTIN4 NEGR1 NFE2L1 NFKBIA NFX1 NGRN NHERF1 NHLH1 NIPBL NIT1 NKX2-1 NKX2-8 NKX6-3 NLGN1 NME7 NOL11 NOL6 NOS1AP NOTUM NPB NPLOC4 NPR2 NPTX1 NR1I3 NR2F2 NRBP2 NRROS NT5C NTMT2 NTRK3 NUDT2 NUF2 NUP155 NUP85 OGFOD3 OLFML2B OPLAH OR10G2 OR10J1 OR10J5 OR13J1 OR2S2 OR4E2 OR4F15 OR4F21 OR4F5 OR4F6 OR4M2 OR4N4 OR52N4 OSMR OTOP2 OTOP3 OXLD1 P4HB PAK2 PARP10 PAX9 PBX1 PCID2 PCP4L1 PCSK6 PCYT1A PCYT2 PDE6G PEA15 PEX11A PEX19 PFDN2 PGPEP1L PGS1 PHC3 PIGM PIGO PIGX PIGZ PIPOX PITPNC1 PLAA PLAT PLD1 PLEC PLIN1 POGK POLB POLG POMK POTEB POU2F1 PPFIA1 PPIAL4A PPOX PPP1R16A PPP1R27 PRC1 PRCD PRH2 PRKAR1A PRKCA PRKCI PRODH2 PROSER3 PROZ PRPSAP1 PRRX1 PRSS3 PSCA PSENEN PSMC4 PSMD12 PUF60 PVALEF PYCR1 PYCR3 QRICH2 QTGAL RAB20 RAB37 RAB3C RAB40B RAC3 RALGAPA1 RANBP3L RASA3 RBFOX3 RCCD1 RCSD1 RECK RECQL4 RECQL5 RFNG RGMA RGP1 RGS4 RGS5 RHBDF2 RHCG RHPN1 RICTOR RIGI RLBP1 RNF157 RNF168 RNF170 RNF213 RNF38 RPL22L1 RPL35A RPL38 RPL8 RPP25L RPTOR RUBCN RUNX3 RUSC2 RXRG SACK1H SAMD7 SAP30BP SCRIB SCRT1 SCX SCYL3 SDHC SDK2 SEC14L1 SEC61G SEC62 SECTM1 SELE SELENOS SELL SELP SEMA4B SENP5 SEZ6 SFRP1 SFT2D2 SGSH SH2D1B SHANK2 SHARPIN SIGMAR1 SIRPB1 SIRT7 SIT1 SKAP1 SKIL SKP2 SLAMF1 SLAMF6 SLAMF7 SLAMF8 SLAMF9 SLC16A3 SLC16A5 SLC16A6 SLC19A2 SLC1A3 SLC20A2 SLC25A10 SLC25A19 SLC25A21 SLC26A11 SLC2A2 SLC33A2 SLC38A10 SLC38A12 SLC39A11 SLC39A4 SLC52A2 SLC7A14 SLC9D1 SLCO3A1 SLURP1 SMCO1 SMIM19 SMIM5 SMU1 SNRPA1 SNX11 SOCS3 SOX1 SOX9 SPACA7 SPAG8 SPATA16 SPATA31A1 SPATA31F1 SPATA31G1 SPATA46 SPATC1 SPATS1 SPHK1 SPINK4 SPMIP6 SRP68 SRSF2 SSTR2 ST6GALNAC1 ST6GALNAC2 ST8SIA2 STOML2 SUMO2 SV2B SYNGR2 SYNM TADA1 TAF1L TAGLN2 TARS3 TAS2R13 TAS2R14 TBC1D16 TBC1D28 TBCD TBX19 TEK TEN1 TEPSIN TESK1 TEX19 TEX29 TFDP1 THAP1 THEM6 TICRR TIGD5 TIMP2 TIPRL TK1 TLN1 TM2D3 TM4SF19 TMC6 TMC8 TMCO1 TMEM212 TMEM215 TMEM235 TMEM255B TMEM8B TMEM94 TNFSF10 TNFSF13B TNIK TNRC6C TOMM40L TONSL TOP1MT TOPORS TPM2 TRIM47 TRIM51 TRIM65 TSEN54 TSNARE1 TSPAN10 TSPAN11 TSTD1 TTC23 TTLL13 TTYH2 TUBGCP3 U2AF1L4 UAP1 UBA6 UBALD2 UBAP1 UBAP2 UBE2O UBE2R2 UBXN7 UCK2 UFC1 UGT3A1 UGT3A2 UHMK1 UNC13B UNC13D UNC45A UNK UPF3A USF1 USH1G USP21 USP36 UTS2R VANGL2 VCF1 VCP VDAC3 VOPP1 VPS28 VPS33B VSIG8 VSTM2A WBP2 WDR45B WDR53 WDR70 WDR93 WDR97 WIPI1 WWOX XCL1 XCL2 ZACN ZBTB32 ZC3H3 ZFP41 ZFPM2 ZFTRAF1 ZMAT4 ZNF16 ZNF250 ZNF251 ZNF34 ZNF517 ZNF596 ZNF623 ZNF696 ZNF7 ZNF707 ZNF710 ZNF750 ZNF774
Column: 12920_2022_1184_MOESM3_ESM.xlsx-Table_S18-Unnamed_11
Caption: CIBERSORT algorithm. Feature engineering was conducted to filter OS-unrelated and cluster2-irrelevant variables (Additional file **3**)  Additional file 3. Supplementary Tables (S7-21)

Genes (1438): AADAT AAMP ABCA12 ABCB6 ABCC4 ABCE1 ABHD13 ABHD17B ABHD18 ABI2 ABLIM2 ACADL ACKR3 ACOX3 ACR ACSF3 ACSL1 ACSL3 ADAM23 ADAM29 ADD1 ADGRA3 ADM2 ADPRHL1 ADRA2C AFAP1 AGA AGAP1 AGFG1 AGTPBP1 AGXT AKAP11 AKAP19 ALDH1A1 ALDH1B1 ALG11 ALG12 ALG2 ALG5 ALOX5AP ALPG ALPI ALPP ALS2 AMER2 ANAPC10 ANAPC4 ANK2 ANKAR ANKMY1 ANKRD10 ANKRD11 ANKRD18A ANKRD20A1 ANKRD37 ANKRD44 ANKS1B ANKS6 ANKZF1 ANO7 ANP32B ANXA1 ANXA10 AOPEP AOX1 AP1S3 APBA1 APRT AQP12A AQP12B ARFIP1 ARGLU1 ARHGAP10 ARHGAP8 ARHGEF7 ARL11 ARL4C ARMC9 ARPC2 ARSA ASB1 ASB18 ASB5 ASIC4 ASIC5 ASNSD1 ASPN ASPNAT ATG16L1 ATG4B ATG9A ATIC ATP11A ATP12A ATP13A4 ATP4B ATP5ME ATP7B ATP8A2 ATXN10 AUH AZU1 B3GLCT B3GNT7 BANP BARD1 BARX1 BCL2L1 BCS1L BHLHA15 BICD2 BIVM BIVM-ERCC5 BLOC1S4 BMPR2 BOD1L1 BOK BOLL BORA BRCA1 BRCA2 BRD1 BSG BST1 BZW1 C16orf95 C1QTNF7 C1QTNF9 C1QTNF9B C1orf94 C2CD4C C2orf66 C2orf69 C2orf72 C2orf80 C4orf33 C4orf46 C4orf51 C9orf153 C9orf40 C9orf57 C9orf85 CA5A CAB39 CAB39L CALCRL CAPN10 CARD19 CARF CARNMT1 CARS2 CASP10 CASP3 CASP8 CATIP CATSPERT CAVIN2 CBFA2T3 CBR4 CBX1 CBY2 CC2D2A CCDC110 CCDC122 CCDC141 CCDC149 CCDC150 CCDC169 CCDC169-SOHLH2 CCDC180 CCDC70 CCIN CCKAR CCL20 CCNA1 CCNYL1 CD28 CD38 CDADC1 CDC14B CDC16 CDC34 CDH15 CDK15 CDK20 CDK5R2 CDK8 CDKN2A CDKN2AIP CDKN2B CDPF1 CDT1 CDX2 CELSR1 CEMIP2 CENPP CENPU CEP44 CEP78 CERK CERKL CFAP184 CFAP276 CFAP65 CFAP95 CFAP96 CFAP97 CFD CFHR1 CFLAR CHAMP1 CHKB CHPF CHRND CHRNG CIMAP1B CIMAP1D CKAP2 CKS2 CLCN3 CLDN10 CLDN22 CLDN23 CLDN24 CLGN CLK1 CLN5 CLNK CLRN2 CLTA CLYBL CMKLR2 CNMD CNOT9 CNPPD1 CNTNAP3 CNTNAP3B COG3 COG6 COL15A1 COL3A1 COL4A1 COL4A2 COL4A3 COL4A4 COL5A2 COL6A3 COL6A5 COMMD6 COPS7B COPS8 COPS9 COQ10B CORO2A COX4I2 CPAP CPB2 CPE CPEB2 CPLX1 CPO CPS1 CPT1B CPZ CREB1 CRELD2 CRMP1 CRYBA2 CRYGA CRYGB CRYGC CRYGD CRYL1 CSMD1 CSNK1A1L CTBP1 CTDSP1 CTDSPL2 CTLA4 CTSL CTSO CTSV CTU2 CUL3 CUL4A CWC22 CXCR1 CXCR2 CYBA CYP20A1 CYP27A1 CYP4V2 CYSLTR2 CYTL1 D2HGDH DACH1 DAOA DAPK1 DAW1 DCAF10 DCAF16 DCHS2 DCLK1 DCLK2 DCT DCTD DCUN1D2 DDX60 DDX60L DEFB103A DEFB103B DEFB104A DEFB104B DEFB105A DEFB105B DEFB106A DEFB106B DEFB107A DEFB107B DEFB109B DEFB115 DEFB116 DEFB118 DEFB119 DEFB121 DEFB123 DEFB124 DEFB131A DEFB4A DENND6B DES DGCR6 DGKD DGKH DGKQ DHRS12 DHX15 DIAPH3 DIRAS2 DIS3 DIS3L2 DLEU7 DMC1 DMRTA1 DNAH7 DNAJB2 DNAJC10 DNAJC15 DNAJC3 DNER DNPEP DOC2B DOCK10 DOCK5 DOCK9 DOK7 DRC11 DRD5 DTYMK DUSP19 DUSP22 DUSP28 DUX4 DYTN DZIP1 EBPL ECEL1 ECM2 EDNRA EDNRB EEF1AKMT1 EEF1B2 EFHD1 EFNB2 EIF4E2 ELANE ELAPOR1 ELF1 ELF2 ELMOD2 ENOX1 ENPP6 ENTREP1 EPHA4 EPN2 EPSTI1 ERBB4 ERCC5 ERCC6L2 ERICH6B ESD ESPNL ETFDH EVC EVC2 EXOSC3 EXOSC8 EYS F10 F11 F7 FAM117B FAM120A FAM120AOS FAM124A FAM124B FAM149A FAM171B FAM184B FAM193A FAM216B FAM53A FAM86B2 FAM90A10 FAM90A18 FAM90A19 FAM90A8 FAM90A9 FANCC FARP1 FARP2 FARSB FASTKD2 FAT1 FBLN1 FBP1 FBP2 FBXL3 FBXL5 FBXO10 FBXO31 FBXO36 FBXO8 FBXW10 FBXW7 FEV FGA FGB FGD3 FGF14 FGF22 FGF9 FGFBP1 FGFBP2 FGFR3 FGFRL1 FGG FHDC1 FHIP1A FKBP7 FLACC1 FLT1 FLT3 FN1 FNDC3A FNIP2 FOXB2 FOXC2 FOXD4L3 FOXD4L4 FOXD4L5 FOXD4L6 FOXE1 FOXF1 FOXL1 FOXO1 FREM2 FREM3 FRG1 FRG2 FRMD3 FRMPD1 FRY FRZB FSIP2 FSTL3 FSTL5 FTCDNL1 FXN FZD5 FZD7 GAB1 GABBR2 GADD45G GAK GAL3ST2 GALNS GALNT12 GALNT7 GALNTL6 GAPT GAS1 GAS6 GASK1B GATB GBA3 GBX2 GCNT1 GDA GGACT GIGYF2 GJA3 GJB2 GJB6 GK3 GKAP1 GLB1L GLIPR2 GLRA3 GLRB GLS GMPPA GNA14 GNAQ GNE GOLGA6L6 GOLM1 GOLM2 GPALPP1 GPBAR1 GPC1 GPC5 GPC6 GPM6A GPR12 GPR18 GPR180 GPR183 GPR35 GPR52 GPR55 GPR78 GRAMD4 GRAP GRAPL GRHPR GRIA2 GRK1 GRK4 GRPEL1 GRTP1 GSX1 GTF2F2 GTF3A GTF3C3 GTSE1 GUCY1A1 GUCY1B1 GULP1 GYPA GYPB GYPE GZMM HABP4 HAND2 HAUS3 HCN2 HDAC10 HDAC4 HDLBP HECW2 HELT HEMGN HES6 HFE HGFAC HHIP HIBCH HJURP HLA-A HLA-B HLA-C HLA-DRB5 HM13 HMGB1 HMGB2 HMX1 HNRNPA1L2 HNRNPK HOXB1 HOXB2 HOXB3 HOXB4 HPF1 HPGD HS3ST1 HS6ST3 HSD17B3 HSPA4L HSPD1 HSPE1 HSPE1-MOB4 HSPH1 HTR2A HTR2B HTRA3 HTT HYCC2 IARS1 ICA1L ICOS ID1 IDH1 IDNK IDUA IFT54 IFT88 IGFBP2 IGFBP5 IGFBPL1 IHH IKZF2 IL15 IL17C IL17D IL17REL ILKAP IMPG1 ING1 ING2 ING5 INHA INO80D INPP1 INPP4B INPP5D INTS6 INTU IPO5 IPPK IRF2 IRS1 IRS2 ISCA1 ITGA4 ITGAV ITGBL1 ITM2B ITM2C ITPRID2 JADE1 JAKMIP1 JPH3 KANSL1L KATNAL1 KATNBL1 KBTBD6 KBTBD7 KCNE4 KCNIP4 KCNJ13 KCNRG KCTD12 KCTD18 KCTD4 KIAA0232 KIAA0930 KIAA1217 KIF1A KIF27 KL KLF12 KLF5 KLF7 KLF9 KLHDC4 KLHDC7B KLHL1 KLHL2 KLHL30 KLKB1 KPNA3 LACC1 LAMP1 LANCL1 LAP3 LARP1B LATS2 LCE1A LCE2D LCE3A LCE3B LCE3C LCORL LCP1 LDB2 LETM1 LGI2 LHFPL6 LIG4 LINGO2 LMF2 LMO7 LMTK2 LNX2 LPAR6 LRAT LRBA LRCH1 LRP1B LRP2BP LRPAP1 LRRFIP1 LRTM3 LSM6 LYAR MAB21L1 MAB21L2 MAB21L4 MADCAM1 MAEA MAMDC2 MAML3 MAN2B2 MAP1LC3B MAP2 MAP9 MAPK11 MAPK12 MAPK8IP2 MARS2 MBNL2 MCF2L MCTS2 MDH1B MED16 MED28 MED4 MEDAG MELK METTL21A METTL21C MFAP3L MFF MFSD6 MFSD8 MGARP MGST2 MICU2 MIER2 MIOX MIPEP MISP MLC1 MLNR MLPH MMAA MND1 MOB4 MOGAT1 MOV10L1 MPHOSPH8 MPP4 MREG MRFAP1 MRFAP1L1 MRPL44 MRPL57 MRPS31 MSANTD1 MSMO1 MSTN MSX1 MTERF4 MTHFSD MTIF3 MTMR6 MTNR1A MTRF1 MTUS2 MVD MXD4 MYCBP2 MYL1 MYL5 MYO16 MYO1B MZT1 N4BP2L1 N4BP2L2 NAA15 NAA16 NAA35 NAB1 NABP1 NAF1 NALCN NALF1 NANS NAXD NBEA NBEAL1 NBPF1 NCAPG NCAPH2 NCBP1 NCKAP1 NDFIP2 NDN NDUFA10 NDUFB3 NDUFC1 NDUFS1 NEIL3 NEK1 NEK3 NEK5 NELFA NEMP2 NEU2 NEU4 NEUROD1 NFIL3 NGEF NHEJ1 NHLRC3 NICOL1 NIF3L1 NINJ1 NKX3-2 NMRK1 NMUR1 NOAZFP NOCT NOL8 NOP14 NOP58 NPPC NPY1R NPY2R NPY5R NR3C2 NR4A3 NRP2 NSD2 NSG1 NTRK2 NUCLEOLIN NUDT15 NUFIP1 NUP35 NUP50 NUP58 NUTM2F NUTM2G NXNL2 NYAP2 OBI1 OBSL1 OCM2 OGN OLFM4 OMD OR11H12 OR2S2 OR2T1 OR2T2 OR2T3 OR2T6 OR4F16 OR4F17 OR4F29 OR4F3 OR4F5 OR4M2 OR4N4 OR52N4 OR52N5 OR56B1 OR5W2 OR6B2 OR6B3 ORC2 ORMDL1 OSBPL6 OSGEPL1 OSTF1 OTOP1 OTOS OTUD1 OTUD4 OXGR1 PABIR1 PABPC3 PABPC4L PABPN1L PACRGL PALLD PALM PAN3 PANX2 PARD3B PARP4 PARVB PARVG PASK PAX3 PAX5 PCCA PCDH10 PCDH17 PCDH18 PCDH20 PCDH8 PCDH9 PCGF3 PCID2 PCSK5 PDCD1 PDE1A PDE6B PDE6D PDGFC PDLIM3 PDS5B PDX1 PECR PER2 PGAP1 PGM5 PGRMC2 PHF11 PHF2 PHF21B PI4K2B PIBF1 PID1 PIEZO1 PIGG PIKFYVE PIM3 PIP5K1B PJVK PKDREJ PLCD4 PLCL1 PLEKHA3 PLEKHM3 PLK4 PLPP2 PLPPR3 PLRG1 PLXNB2 PMS1 PNKD POGLUT2 POLN POLR1D POLR1E POLRMT POMP POSTN POTEB POTEG POU4F1 POU4F2 PPARA PPARGC1A PPID PPIL3 PPP1R1C PPP1R7 PPP2R2C PPP6R2 PRAG1 PRIMPOL PRKACG PRKAG3 PRKRA PRLH PRMT9 PRODH PROM1 PROSER1 PROZ PRPSAP2 PRR20A PRR20B PRR20C PRR20D PRR20E PRR21 PRR5 PRR5-ARHGAP8 PRSS48 PRSS50 PRSS56 PRSS57 PRTN3 PRUNE2 PRXL2C PSAPL1 PSAT1 PSG3 PSG8 PSMD1 PSPC1 PTAR1 PTBP1 PTCH1 PTH2R PTMA PTPDC1 PTPRN QDPR QNG1 RAB17 RAB20 RAB28 RAB33B RAB3C RABGAP1L RABL2B RAMP1 RAP2A RAPGEF2 RAPH1 RASA3 RASEF RASL11A RB1 RBM26 RBM44 RBM45 RBM46 RBPJ RCBTB1 RCBTB2 RECK REM1 RESP18 RETREG2 RFC3 RFK RFTN2 RFXAP RGCC RGS12 RHBDD1 RIBC2 RIT2 RMI1 RNASEH2B RND2 RNF113B RNF126 RNF150 RNF166 RNF17 RNF175 RNF212 RNF25 RNF38 RNF4 RNF6 RNPEPL1 ROR2 RORB RPE RPH3AL RPL21 RPL37A RPS3A RTL6 RUBCNL RUFY4 RUNX3 RWDD4 RXFP1 RXFP2 S100P S1PR3 SACK1G SACS SAG SAP18 SAP30 SATB2 SBF1 SCEL SCG2 SCLT1 SCLY SCO2 SCOC SCRG1 SEC61B SECISBP2 SEL1L3 SELENOO SEMA4D SEPSECS SERP2 SERPINE2 SERPINE3 SERTM1 SESTD1 SETD7 SETDB2 SF3B1 SFMBT1 SFRP2 SGCG SGO2 SGPP2 SH3BP2 SH3BP4 SH3D19 SH3RF1 SH3TC1 SHANK3 SHB SHC2 SHC3 SHISA2 SHISAL1 SIAH3 SIRAL2 SIRPB1 SKA3 SKAP1 SLAIN1 SLBP SLC10A2 SLC10A7 SLC11A1 SLC15A1 SLC16A14 SLC19A3 SLC22A31 SLC23A3 SLC25A15 SLC25A30 SLC25A31 SLC25A4 SLC25A51 SLC26A1 SLC28A3 SLC2A9 SLC34A2 SLC35D2 SLC39A10 SLC40A1 SLC46A3 SLC49A3 SLC4A3 SLC5A10 SLC71A2 SLC75A1 SLC7A1 SLC7A11 SLC7A5 SLC9D1 SLIT2 SLITRK1 SLITRK5 SLITRK6 SMAD1 SMAD9 SMARCA5 SMARCAL1 SMC1B SMC5 SMIM20 SNAI3 SNED1 SNORC SNX11 SNX25 SOD3 SOHLH2 SORBS2 SORCS2 SOX1 SOX21 SP100 SP110 SP140 SP140L SPACA7 SPAG11A SPAG11B SPAG16 SPART SPATA13 SPATA3 SPATA31A1 SPATA31A3 SPATA31A5 SPATA31A6 SPATA31A7 SPATA31C1 SPATA31C2 SPATA31D1 SPATA31D4 SPATA31E1 SPATA4 SPATS2L SPCS3 SPEG SPHKAP SPIN1 SPMAP2 SPMIP2 SPOCK3 SPON2 SPP2 SPRY2 SPRYD7 SPTLC1 SRSF1 STARD13 STAT1 STAT4 STIM2 STK11IP STK16 STK17B STK24 STK25 STK32B STK36 STOML3 STOX2 STRADB STX18 SUCLA2 SUGT1 SUMO1 SUPT20H SUSD3 SYCE3 SYK TACC3 TADA2B TAFA5 TAPT1 TBC1D14 TBC1D19 TBC1D2 TBC1D22A TBC1D4 TBC1D9 TDO2 TDRD3 TDRD7 TEX26 TEX29 TEX30 TEX44 TFDP1 TFPI TGDS TGFBR1 THAP4 THSD1 TIGD1 TIGD4 TJP2 TKTL2 TLE1 TLE4 TLL1 TLR2 TLR3 TM4SF20 TM9SF2 TMA16 TMBIM1 TMC1 TMEFF2 TMEM128 TMEM129 TMEM131L TMEM144 TMEM154 TMEM167B TMEM169 TMEM175 TMEM184C TMEM192 TMEM198 TMEM237 TMEM252 TMEM255B TMEM272 TMOD1 TMPRSS11E TMTC4 TNFRSF19 TNFSF11 TNFSF13B TNIP2 TNK2 TNP1 TNS1 TOMM5 TPGS1 TPP2 TPT1 TPTE2 TRABD TRAK2 TRAPPC11 TRAPPC2L TRIM13 TRIM14 TRIM2 TRIM51 TRIM60 TRIM61 TRIML1 TRIML2 TRIP12 TRMO TRMT10B TRMT44 TRMU TRPC4 TRPM3 TRPM6 TRPM8 TSC22D1 TSTD2 TTC29 TTC38 TTL TTLL4 TTN TUBA3C TUBA4A TUBA4B TUBGCP3 TUBGCP6 TUT7 TVP23B TWIST2 TYMP TYW5 UBA6 UBAC2 UBE2E3 UBE2F UBL3 UBQLN1 UCHL3 UCP1 UFM1 UFSP2 UGGT2 UGT1A1 UGT1A10 UGT1A3 UGT1A4 UGT1A5 UGT1A6 UGT1A7 UGT1A8 UGT1A9 UNC80 UPF3A UPK3A URAD USP12 USP17L2 USP17L5 USP37 USP38 USP40 USPL1 UTP14C UVSSA VEGFC VIL1 VPS13A VPS36 VWA8 VWC2L WASF3 WBP4 WDFY1 WDFY2 WDR1 WDR12 WDR17 WDR75 WFS1 WNK2 WNT10A WNT6 WNT7B WWC2 WWOX XPA XPO4 XRCC5 ZAR1L ZBED11 ZBED4 ZBTB49 ZBTB5 ZC3H13 ZC3H15 ZC3H18 ZCCHC14 ZCCHC4 ZCCHC7 ZDBF2 ZDHHC20 ZFAND2B ZFAND5 ZFP42 ZFPM1 ZFYVE28 ZIC2 ZIC5 ZMYM2 ZMYM5 ZNF141 ZNF142 ZNF169 ZNF367 ZNF385B ZNF469 ZNF484 ZNF510 ZNF518B ZNF595 ZNF718 ZNF721 ZNF732 ZNF778 ZNF782 ZNF804A ZNF827 ZNG1E ZNG1F ZSWIM2
Column: 12920_2022_1184_MOESM3_ESM.xlsx-Table_S18-Unnamed_13
Caption: CIBERSORT algorithm. Feature engineering was conducted to filter OS-unrelated and cluster2-irrelevant variables (Additional file **3**)  Additional file 3. Supplementary Tables (S7-21)

Paper: PMC8862473 (part 3 of 3)
